Paper: PMC12590664
Gene lists read by software from the paper's tables and supplementary files (Rummagene). Names were converted to human gene symbols, whatever the organism studied; row order is not kept.

Column: 40360_2025_1024_MOESM1_ESM.xlsx-S1-Unnamed_7
Genes (1768): HTRA1, C1S, ADH1C, NOTUM, FKBP7, MOB1A, KPNA6, CPNE1, ACY1, ADH4, F2, SBDS, TPM4, TGM3, ADI1, ADH5, AGER, GSTZ1, IL1R2, SH2D1A, SCARA5, SPOCK2, CHKB, PEBP1, CNP, EIF1AD, SIAE, ASPH, ZG16, QDPR, MANSC4, TAGLN, KLK10, FAP, FOLH1, YARS1, ULK3, NTM, CST3, TAPBPL, KLKB1, CFHR4, ARB2A, BLVRA, IL2RA, MCEMP1, IGSF3, CPZ, IGDCC4, CR1, ELMO1, BPHL, TIRAP, SWAP70, TAPBP, PDGFRB, SIGLEC14, SYT11, BTNL8, TMEM132C, NAGLU, IL2RB, GC, PCSK1, CEMIP2, IFNLR1, FAM3D, HSF1, ISLR2, PGM1, FCGR3A, MFAP2, APLP1, FSTL3, SCUBE1, ACYP2, PDCD6, CCS, ASGR1, DEF6, ACADVL, TNFSF13B, TLR1, VTN, BPNT2, DYNLL2, DUSP28, IL1RAP, PIP4K2A, H1-10, SERPINF1, FAS, PCSK1N, SAA4, QPCT, MAP2K1, FLRT2, EPHA1, PPA2, CLMP, SRGN, GNPDA1, MCF2L, FKBP4, LY75, NNMT, ABO, PLXNA4, G6PD, EPB41, CYB5R2, GPX1, CPB1, LGALS9, BLVRB, CHST11, HABP4, CRABP2, SYK, USP15, CHI3L1, KYNU, RGS18, SYTL4, GP1BA, NPPB, PCSK2, CNN1, NANS, EPHA2, ZG16B, BGN, CD4, ATRN, CD274, HBQ1, ENGASE, SERPINB5, MXRA8, FCER2, TRIP10, DHX58, IGFBP7, A4GALT, TNXB, POMC, PRXL2A, MDGA1, SMAP1, PPT1, LILRA2, IL11RA, VNN2, ROR2, SEMA6B, F10, DEFA5, CCL18, CRLF1, CRIPTO, SPINT1, CLN5, PPA1, HADH, SLITRK5, ECM1, FGFR1, TNFRSF17, CNTFR, PCDH10, TAGLN2, FSTL4, PCOLCE2, DNAJC27, PTPRS, GM2A, LRRTM2, ESS2, WFIKKN1, CAT, CXCL10, DAPK2, MAPK9, NAAA, AKR7A2, SORCS1, FCRL3, CDHR5, GCA, POLI, LHB, LCT, IL33R, CA11, ESAM, ACAA1, SDSL, DDX19A, LSAMP, SERPINA4, MLN, OTC, MMP9, DOK2, APOA1, MDGA2, EPHB2, ACAP2, DARS1, ADGRG1, PLA2G12B, C9, ADGRF5, SPHK2, GFUS, APOH, SNAP29, S100A16, OAF, F11, GPN1, LGALS3BP, OGN, ASAH2, TXNL4B, DLK2, ANXA5, MMP1, LCN2, HSD17B14, SLAMF7, PPIH, CA6, MIF, BMP7, ACTN1, STC1, PSG7, GNPTG, RNPEP, RNASE3, SERPINC1, INHBB, SFTPB, YWHAB, PDLIM4, PPP2R5A, PEX14, MMAB, VSIR, GSTA1, POGLUT3, RECQL, NUDT1, PRSS3, PMEL, HAPLN1, HSPB1, DLG3, UST, NTRK2, NEK7, MANBA, OXT, NRP1, ANGPT1, TMEM106A, BPIFA2, NAGPA, TFRC, NUDT5, MGP, HGFAC, ALDOA, NDE1, TREML1, LGMN, B3GNT2, TIMP2, NID1, IFNAR1, CPXM1, FGR, FLRT3, AFM, S100A2, DNAJC17, LGALS8, RHOC, CINP, CD55, CMPK1, GFRA1, PZP, PTGFRN, MMP10, TGFBI, IBSP, BCAN, MARK3, VWA1, NLGN2, CRYGD, SFTPD, TPST2, SCGB3A1, OSMR, ANKRD27, COLGALT1, APOBEC3G, MRE11, KLK8, MSMP, TNFAIP8, ANGPTL3, KIR2DL4, IL15RA, PRSS22, CRNN, GRHPR, BPIFB1, SARS2, ERLEC1, TLE5, LRIG1, CNTN5, FKBP2, TWSG1, AMIGO2, LCP1, GAS6, ECI2, MANSC1, CFI, ECHS1, B4GALT2, NLGN4X, GLA, RFK, CNRIP1, VIM, SPINT2, VWC2, CD8A, GOLM2, FUT8, GDI2, FCRLB, FUT5, CSRP1, IL16, PKM, PLCG2, MMP12, EFNA5, REG4, SIGLEC1, GMPR2, EPO, MET, QPCTL, LOXL3, CYB5A, ADPRS, NFKB1, FOXO3, TREM2, ARL3, SLITRK3, RPE, SPINK9, ENO3, PNLIPRP1, SH3BP2, CAPG, ESD, SELP, MCTS1, GLRX2, HIBCH, TIMP3, CLIC2, SNUPN, IGFBP3, VEGFA, IVD, UNC5D, PDGFD, UBE2F, DSG2, GLTPD2, EDAR, NOG, PGLYRP2, PIGR, TFF2, ADAMTS15, SNX8, ADAM23, SIRPB1, SERPINB4, ASF1A, CHAD, PPID, GOLM1, ADH1B, CCL7, KDR, LEFTY2, SEPSECS, SERPINB8, CST7, RCAN1, COL3A1, C8G, CLEC4C, CCL3, PTGES2, ALDH3B1, EGLN1, CSNK2B, TACO1, DPY30, PRSS57, TGFBR3, PLXNB2, RARRES2, NEO1, PLOD2, PF4V1, RSPO1, STARD5, APMAP, ALDOB, F9, EPHA5, SAA1, PDGFRL, HS6ST1, PDGFRA, SPINT3, CA1, PDXK, PLOD3, CLINT1, FGF2, LZIC, VEGFC, IGFBP2, MUC16, HSPA1B, FMOD, CCL14, MTRF1L, CHGA, DLL1, NPPA, EVL, MYORG, IL20RA, CPN2, SPARC, HAVCR2, LYZ, TLR2, HEXB, SERPINA12, EFNA4, FTCD, ART4, PRG2, DKK3, FSTL1, STUB1, ADAMTSL1, POLM, HEXIM2, PLXND1, LANCL1, PRKCB, TMEM9, SAR1A, CCL21, CALCOCO2, GZMB, TNFSF12, PMVK, KLK7, UROD, APP, EGFLAM, LIMA1, LMAN2L, AGRN, POMGNT2, SLAMF6, TMEM190, THSD1, REN, AGT, TXNDC15, REXO2, ANGPT2, PYGL, PTPN7, ACAT2, FAM151A, AKR1C4, PDIA5, POR, TEC, FBP2, ANXA4, SMOC2, CRELD1, C5, PGM2, CRTAC1, C1QL1, PSG4, SMPD1, IL18R1, DCXR, COL2A1, IL5RA, ANTXR2, HSPE1, HPSE, TYRO3, ARG1, ALDOC, COMP, RBM3, PTGR1, ARHGAP45, PIP, B4GALT7, PGRMC1, SPON2, MAPK12, RBM17, VWF, PLCG1, DLL4, PRPSAP2, NELL1, MPO, STAMBP, IGF2R, PDCD5, PSAPL1, CASS4, TLL1, EFNB2, SHBG, GRAP, PARVA, DNAJB14, ZFAND1, THBS3, DPEP1, INSL5, IGFLR1, HAGH, HSPA1A, SDF2L1, TBC1D5, CD300A, NMB, CD58, IL6ST, ACADSB, GNGT2, PKDCC, CPOX, GABARAPL2, NMRK1, HEBP1, IGFBP1, AOC2, CFP, IL36R, FETUB, SCO2, MATN3, GUCA2B, ST6GALNAC6, NCAN, LDLRAP1, MAN2B2, GRN, DNER, B3GNT8, LUM, CD244, SHANK3, ALDH2, ADH6, DPT, AZGP1, CRP, BOC, ZYX, MMP7, REG3A, PTN, IL17RD, CCDC80, C1orf198, HBZ, MST1, UAP1, DKK1, SULT1A3, UGDH, CNTN2, GNMT, GSS, KRT1, ETFA, CBLN4, PILRA, PRG3, SVEP1, APCS, TIGIT, EPHA4, CCL25, ADH1A, MMP19, SERPINB13, VEGFD, GSTO1, PLG, COLEC11, AK1, DCTD, NAGK, QSOX2, CDON, TREM1, RAB6B, DEFB104A, CTSD, ASIP, DTYMK, CDNF, LMAN2, TF, ADA2, GALNT10, CST6, NUDT9, MGAT2, LINGO1, CD59, HSP90B1, PATE4, LAMC2, IL9, NOTCH3, A2ML1, GLCE, LRP8, AOC1, LILRB3, MAN1A2, SMOC1, HLA-DQA2, UGP2, EVA1C, CCNH, TPP1, FH, LRRC32, EIF2B1, KCNAB2, GLRX, IL18RAP, C6, TNR, FOXJ2, CRKL, ASRGL1, GAA, DDT, TINAGL1, VOPP1, IL6R, GGPS1, CTSF, NPTX1, PPP1R1A, PLAU, LRP10, PNLIP, SEMA4C, ARPC1B, HEXIM1, CSF2RB, ADIPOQ, GATM, EMILIN3, BCAT2, DBNL, KIRREL2, INHBC, TESC, PSG3, ENTPD5, CR2, SPATA20, KLK3, CXCL12, NRCAM, PPIL1, TTL, NUCB1, ISOC1, HPGDS, GHR, B3GAT3, GAPDHS, SLITRK4, SPINK1, RFESD, CPQ, FUT3, MMP16, ERBB3, VWA2, THYN1, POFUT1, HAVCR1, ACVRL1, RBP4, DARS2, FKBP14, LYVE1, ASL, ALB, ENDOU, FCGR2B, SPINK2, MATN4, GUSB, WBP2, SERPINA10, MAPKAPK2, HMBS, PKP2, B4GALT6, ENPP6, PDGFA, CEACAM8, DNAJC30, CXCL11, PRKCA, GALNT16, CHMP2A, TFPI2, POGLUT1, MFGE8, RBP7, LILRA6, FGFBP3, PRKCSH, MXRA7, TNFAIP3, IL22, DBI, LTF, LILRB5, XPNPEP1, ENTPD6, PRSS2, CFD, PIANP, NOTCH1, GRAMD1C, ALDH6A1, SEZ6L, ARSA, ANXA2, GFRA2, GDF15, TG, ST3GAL6, NFASC, BMP1, DSC2, ADAM22, C1QTNF9, MAPK13, ISG15, CHST15, MSMB, TNFAIP6, UGT1A1, FBP1, APOA5, CD248, KLRB1, SPARCL1, CD7, CROT, TIMD4, SGK3, GMFG, P4HB, AIF1, CRISP2, ATF6B, FAM20A, SELPLG, MAN1C1, RPS6KA1, GPC1, AMY2A, GSTP1, VAMP7, SCARF2, SPINK4, STIM1, HS6ST3, XRCC4, IFIT3, ENPP5, COL15A1, PREP, INPP5B, BPI, CCL5, SMAD1, UBLCP1, PTHLH, C2, KL, CREG1, ITIH2, EFEMP1, PROK2, RTN4R, TNFRSF1B, COL11A2, FGFBP1, PGP, MDK, FAM234B, COCH, ERAP1, CFHR5, ANXA11, ITIH3, SUMO3, EFNA3, CD160, LGR5, TEK, NUDT12, SLPI, NETO1, C1RL, CMBL, CST1, CREB3L4, CST2, TFF3, GPX7, KLK13, HMOX1, IRF3, COL6A1, MICB, SORD, ERAP2, IGFBP5, LEPR, MTHFD1, LDHB, CSF1R, FAM171B, SERPINB1, NLGN1, CLEC1B, IDO1, PCBD1, NAPG, HRG, IL22RA2, SCT, ANXA1, VTA1, OLA1, GFER, HSPA13, CHST9, AIF1L, SLITRK6, MANEA, PKLR, ENO2, HHIP, RPIA, MGAT4B, PLEKHA1, DDX19B, CST4, NAXE, GMDS, MAX, FAM20B, GAS1, NPTX2, CTSB, EPHB1, RRM2B, PAM, GZMA, PPCS, IL1R1, HAMP, PAICS, CARD19, TNFSF15, AKR1C3, LILRA3, TRDMT1, F13B, PNLIPRP2, C1QTNF3, HGD, ADAMTSL2, PCDH9, PLA2G7, CD86, ITIH5, NTRK3, S100A12, RGMB, ALPG, GMPR, SELL, CXCL8, CD300C, RSPO3, AGFG1, CHRDL2, INSR, RTN4IP1, PIN4, BPNT1, CLEC4G, GXYLT1, FIS1, AGRP, GZMK, HDHD3, HSPA1L, TPI1, STAMBPL1, DTD2, MSR1, GSR, FN1, CXCL16, IL17RA, IDUA, COL6A3, BCAM, CD33, FOLR3, IGSF8, GBP2, DTX3L, CA13, ALDH1A1, LTBP4, CD36, LRP4, MFNG, DMKN, BCL10, FCRL6, MTHFD2, TXNDC5, RELT, GREM2, TFPI, ACE, ANXA7, FSTL5, FCMR, CCL3L1, PLAUR, CAMP, PRCP, PTGDS, SCUBE3, MVD, PNP, SERPINA5, ADGRE2, BTN3A3, IFI16, PDE4A, CYRIB, POSTN, EDA2R, EGFL6, CHI3L2, GSTM4, CCM2, NME2, TAFA5, APRT, CCL11, NECTIN4, CDCP1, PTPN9, CHGB, PROS1, NUDCD3, SEMA3C, PENK, SELENOW, PECR, DPP7, IL12RB1, NPTXR, TSG101, PGLYRP3, SERPINA9, LYPLAL1, FGFR3, ITGA2, PLAAT2, CST5, CDH17, PCSK9, MYBPC1, CACNA2D3, OLFM2, CKMT1A, PRTN3, FHIT, NMT2, FBLN5, SHMT1, ICAM1, CD5L, LRRTM4, FABP2, GSTT2B, CPA4, REG1B, FABP1, APOC3, CLEC11A, SERPINH1, FGL1, FCN1, WWOX, GRB10, SEMA6A, ACP6, PRPSAP1, BCHE, CADM1, MYDGF, TGM4, CTSH, FBLN1, UNC5B, ADAMTS5, PCYOX1, MICA, NTNG1, PSME2, ADH7, PCNP, ECH1, LRRC15, NEGR1, CP, GPC5, CBL, IL10RB, KIR2DS2, PTGR3, TES, GUK1, PSG5, HDGFL3, MASP1, IDI1, CNPY3, HPCAL1, LPO, MIA, UNC45A, CD48, SPOCK3, ACAN, CD109, STAT3, PDE5A, MMP8, JAG1, SEMA5A, FCN3, GSTM1, GSN, FLII, BTC, SDF2, IGBP1, DLD, APOE, NCAM1, BMPER, F7, GFRAL, ENG, FCRL4, SEMA3G, CD40LG, GSTM3, BRSK2, NT5M, SIGLEC5, DNAJB1, OLR1, CTRB1, H6PD, PRDX1, GREM1, GLIPR1, IL1RN, WIF1, IRAK4, PLA2R1, NTN4, LGR4, ASPN, UBASH3B, MYOC, SIRPA, TNFSF8, NDST1, APOF, FOLR2, MX1, PSAP, RNASE2, FLT4, DCLK1, CCL4L1, EGF, PDCD6IP, PDCD1LG2, PI3, TREML2, THG1L, GSTT1, C7, SEMA7A, SNPH, B3GALT6, DLK1, BTNL9, PHEX, C3, PGLS, CDH5, CD200R1, SAT2, RMDN1, PPP1R14A, SIGLEC12, TRIM3, FAHD1, TIMP4, HDGF, CASP3, GPD1, SERPINA11, NAP1L4, RBP1, USP8, SF3B4, SPINK7, FAIM, AKR1A1, HTN3, RRAS2, ST8SIA6, CDKN1B, ROBO1, MBL2, ACP1, PF4, CTSE, SECTM1, AMBP, PNKP, FER, SPHK1, DCTPP1, NPNT, SCG3, APOL1, TCN1, EPHB4, CRYBB1, LECT2, ECI1, MYG1, CFB, LIPN, KLK12, CLEC12A, VIT, MPPED2, DNAJB4, DSCAM, TNFRSF1A, ENO1, CCL8, CSK, HSPG2, RSPO4, NT5C3A, KRT5, WFDC2, PPIC, SIGLEC7, IHH, SPP1, NCAM2, DEFB1, CETN3, MANF, RTP4, F8, PGD, NEU1, TLR3, HJV, RETN, EPHA10, EPHB6, KNG1, ITIH4, LIFR, CLEC3B, METTL24, CCL16, HAPLN4, RAB21, SHH, ITPA, CD200, TPST1, LEAP2, SIGLEC6, GNPNAT1, ADAMTS13, FTL, TMEM132B, TMEM132D, BIN1, DAPP1, FAM3B, CHRD, AMY1A, FRZB, PFKM, LGALS3, UPP1, LCN1, FASN, GLO1, CD14, THBS4, SERPING1, MATN2, TNFRSF19, DNAJB9, SCARF1, DUT, LRRC4B, CA8, CXCL5, DNPH1, AP1G2, RNASE1, PLXNC1, CRISPLD2, ARF4, IGLL1, SRI, LILRB1, MAP1LC3A, APOM, CX3CL1, APOL3, REG1A, TMEM132A, GPT, CFHR1, SEMA3E, HP, WFIKKN2, PROC, CRAT, TIE1, PEAR1, CCL23, SELE, ADK, SAA2, STAT6, BID, PTEN, PMM2, ALKBH3, CSGALNACT2, TCL1A, MAPRE2, LGALSL, TGM2, ERO1B, BDH2, ENTPD1, PCSK7, GCKR, CBR3, NT5C, COL6A2, PRSS1, NCR3, C1GALT1C1, CNTNAP2, OLFM1, EDA, PTPRJ, MFAP4, C1orf56, C1QC, TSSC4, MRC1, DTD1, HYAL1, GZMM, HOMER2, UGT1A6, SFRP1, ARRB1, CD93, NPL, FGG, HTATIP2, CNDP1, PARP1, COL10A1, CNTN1, SCIN, SRA1, ENPP7, GCLM, CCL22, GPNMB, A4GNT, SERPINE1, NCF1, B3GLCT, AKR1B1, PCBD2, OPHN1, CTSV, ITPKA, LAYN, ACP5, APLP2, AP2A2, BOLA1, NPDC1, PRDX6, CD46, RAB31, RAD1, VAV1, MPG, PRSS8, THPO, CD209, RAB1A, SPON1, GRAP2, ROR1, AS3MT, INHBA, MRC2, DNAJB6, KIR2DL3, RNASE6, TEPSIN, KLC1, KYAT3, GGH, TPSAB1, EGFR, CFHR3, PARK7, ELANE, LGALS2, PTP4A2, CHST4, TNFRSF11B, SOD3, PLEK, IDI2, LILRA5, CTRB2, CYTL1, CXCL1, NT5C2, ALOX15B, LILRA4, SRL, CFH, CFL2, PSME1, DNAJB11, GNLY, MAD1L1, COL1A1, UBXN2B, PTPRU, PLTP, CADM3, DNAJB12, CA10, CXCL13, PSMB4, JUND, ACADM, C1R, SIGLEC9, FGL2, CYB5D2, DPEP2, TXNDC12, LARGE1, CNTN4, CPLX1, CD68, MYOM2, AKR7A3, APOB, ADM2, ICAM5, NT5DC3, CACYBP, VARS1, C1QTNF5, ART3, EDIL3, SLITRK1, CCL17, FCN2, GALP, CA3, GP6, RARRES1, FCRL1, GLRX3, CCL28, DKKL1, OMG, CRADD, SH3BGRL2, SPINK6, DECR2, PLD3, MAPRE1, SMPDL3A, A2M, ARL4D, NIT2, S100A6, NBL1, ATXN3, SERPINA3, CTSS, RAB22A, MGAT1, GLB1, RALB, NQO1, HNRNPAB, FJX1, MTHFS, MAGI2, RPL12, PLAT, PPIE, LYPD3, SFRP4, XXYLT1, HDHD2, PSAT1, KLB, RPN1, HMG20B, KLK11, CHIT1, BET1L, TAC1, ST13, ANGPTL1, RIDA, PLEKHA7, CCT5, PSMD9, ARFIP1, ARHGEF25, MMP13, GBP1, LAG3, ATF6, DEFB4A, MMP2, TIMP1, XG, IL18BP, NUDT2, THBS2, TMPO, VAT1, TCEA2, LDHA, PDHX, LGALS4, STAT1, KIR3DS1, MTHFSD, STX8, RET, ALAD, NME4, PRSS27, ARHGAP25, BAG1, ITLN1, CTSZ, RRM1, OLFML3, FKBP1B, CCDC126, PTK7, IGFBP4, COL18A1, UBE2C, HINT1, CRTAM, ANG, TNFSF14, CCL15, RBP5, CLIC5, GPCPD1, CBR1, SERPINA7, PDLIM1, NT5C3B, ESM1, PET117, TBCE, FAM171A1, COL9A1, VPS26A, RNASET2, CCDC134, NT5E, GHRL, ACOT13, S100A7, CLSTN2, BTD, REG3G, MPST, S100A4, UROS, MCL1, IGFALS, ABLIM3, UXS1, MINPP1, WARS1, CELA2A, UNC5C, NTS, APOA4, LY9, CTSO, WFDC1, IL13RA1, PXDN, ST3GAL1, CALB2, RIPK2, TRIL, NTF3, OMD, COLEC12, LEP, S100A14, STX4, CRHBP, GALNT13, FAM177A1, SEMA4A, GP5, TCN2, KREMEN1, KIAA1549L, NPW, FAH, GKN2, METAP1, PSMB1, ICOSLG, A1BG, RIGI, CILP2, COMT, DECR1, LRP11, OBP2B, F5, NID2, CCN4, TNC, SERPIND1, SERPINF2, IL17B, SEMA4D, ITIH1, RAD23B, TFF1, POFUT3, BST1, PHPT1, RCN1, PLXNA1, B4GALT1, CEL, CBLN1, TSTD1, LRPAP1, ALCAM, BMP10, PLA2G2A, SERPINE2, FGF23, AMY2B, TALDO1, ICAM4, DDOST, CLSTN1, NCR1, TPSB2, TP53I3, CXCL6, IL27RA, XCL2, NTN1, CD72, NMRAL1, DNAJC10, CRYZ, NHEJ1, APOC1, KIR2DL5A, CHRDL1, CPB2, ARSK, SLIT2, PIR, NDRG3, VASN, NQO2, MAPK3, ENPP2, MCEE, IDS, SIRPG, LRIG3, RNASE4, ARSB, OVCA2, CHL1, IDH1, IFNGR1, PGLYRP1, MYZAP, HK2, SH3GLB2, DVL2, CFHR2, CPLX2, LACRT, CCN5, WFDC5, ADSS1, TAX1BP3, SNX1, FLT1, TBCB, ENPEP, LBP, MAPK8, CALCB, KLK14, BDNF, FCGR3B, CD177, EBI3, SH3BGRL3, ATP1B2, ALDH3A1, LILRB2, LAP3, ANGPTL4, KIR2DL2, VTI1B, CHST12, RGMA, NSF, IRAG1, FCGR2A, CPM, GLIPR2, AHSG, IGF1R, MUSK, KRT20, SELENOM, UCMA, SERPINA1, PSG9, IGLON5, NRP2, FABP4, ATOX1, LRP12, SDCBP, CAPN2, C4BPA, STX7, TNFRSF21, CLPS, YEATS4, NADK, PCOLCE, IL12B

Column: 40360_2025_1024_MOESM1_ESM.xlsx-S2-Unnamed_21
Genes (1506): SPINK6, LTF, FBLN5, PNKP, METTL24, FAIM, CXCL1, MAD1L1, IDH1, LOXL3, FAM177A1, KLK14, NELL1, SEMA4A, REG1B, PPA2, CD209, TPSAB1, SERPINB8, RCAN1, SELENOW, AKR7A3, FCGR2B, BOC, GLB1, CLSTN1, S100A14, STAT6, EPHB4, HEXB, CHI3L2, PSG7, IL6R, HSPB1, TAX1BP3, NT5DC3, A2ML1, MDK, MGAT1, BTD, SPHK1, SFTPD, DSC2, FCN1, NCAM2, POSTN, SEMA7A, PSG9, CRNN, SERPINB13, RETN, TIMP2, CLN5, PLCG1, DBNL, CST2, LGALS9, CBLN4, SVEP1, SCARF1, DDX19B, AMIGO2, SHBG, FLRT3, GPC1, CD109, AGRP, B4GALT6, IGBP1, ACY1, MSR1, CR1, AOC1, CRISP2, IFNGR1, SELP, FCRL3, MYOC, F2, LAG3, FGFBP3, SPINK4, CHST11, CNTN2, NAPG, NEGR1, CXCL11, MAPRE2, CFB, APOA4, MTRF1L, G6PD, EDIL3, UGT1A6, FH, HMG20B, SEMA3E, DPEP1, CCL21, CCN5, PECR, IDUA, NPTX1, SRGN, BPHL, MRC2, RNASE6, OVCA2, IL12RB1, APOC1, ULK3, SH3BGRL2, PLA2G7, GRN, PLA2G2A, DSCAM, TRIP10, ADSS1, EIF1AD, CNN1, GLA, MMP1, CCL18, CFHR2, HSPA13, FKBP2, TALDO1, VTN, RET, NLGN1, IL17B, SERPINB1, NTN1, NUDT12, FAP, ECH1, CLPS, WWOX, RTN4IP1, TSG101, CTSS, NAGLU, BMP10, PRKCA, CLEC3B, SPINK7, ACOT13, BPIFB1, TGFBR3, PHPT1, NQO1, LBP, ACADM, PF4, FSTL4, ADGRE2, KIAA1549L, BIN1, CHST4, TMEM106A, ENPP5, KLK10, SNAP29, MCEE, C1QTNF3, ACP5, ADH1C, SERPINB4, COL10A1, CCL5, FOLR3, TPST2, NUDT5, IL16, ASPH, XXYLT1, REG3G, PSAP, CXCL12, LILRB5, TMEM132B, CFHR5, TFPI2, APLP2, ACAN, MPO, PSMB4, WFIKKN1, LCN2, COL11A2, KLRB1, PLXNC1, SIGLEC9, CMBL, OLFM1, TIMD4, NPW, POGLUT1, COL6A1, INHBB, ALDH1A1, NUDCD3, PDCD6, DPP7, HSP90B1, GLRX, CADM1, ADA2, HK2, LSAMP, IGFBP2, COL15A1, MICA, TXNL4B, CLSTN2, CTSF, SPP1, LILRA4, RNASE3, MCEMP1, LYPD3, ADH6, CST4, MUC16, DKK1, ALCAM, CCL4L1, B4GALT2, NME4, PCBD1, PDLIM4, VWA2, PDE5A, TES, ICAM4, APOC3, GSTZ1, IL33R, CASP3, EPHB1, LMAN2, IL2RB, FABP1, ITIH5, FLRT2, IGLL1, HSPA1A, KREMEN1, TNFSF15, PGM1, MCF2L, NOTUM, YWHAB, OLFML3, KRT5, NT5C2, FABP2, TNFRSF19, DARS2, TPI1, GREM2, RNASE2, LDLRAP1, PMEL, ADGRF5, PHEX, C7, PFKM, RALB, GCKR, CHGA, CAMP, ECM1, CTSZ, IL18R1, LGALS4, PIR, C1GALT1C1, TAFA5, TFF1, B4GALT7, TXNDC15, TCN2, GALNT13, CHKB, NME2, FCRL6, SEZ6L, KRT1, ARSB, ADAMTS5, EDA, ST3GAL6, MOB1A, FGFR1, HAPLN1, MDGA1, PGLYRP3, SORCS1, LECT2, SPON2, SNUPN, NID2, TGFBI, CD274, KLK7, CXCL10, LPO, MGP, LILRB1, A2M, GZMB, GXYLT1, PNLIP, CRABP2, IL18BP, CD7, UNC5B, CRTAC1, KLK8, SAR1A, SEMA5A, NAGPA, LY9, DKK3, CNRIP1, SPINT1, NHEJ1, NOTCH1, CHAD, RPE, SERPINA9, CST5, IL1R2, LRRC4B, BAG1, TGM3, RPL12, LGMN, LEPR, S100A12, MPPED2, ZG16B, DNPH1, SIRPB1, ALDH3A1, SIGLEC5, ITIH2, LRP11, SPOCK3, NTRK2, ADH1B, TLR1, A4GALT, RELT, TNFSF12, C1QL1, TRIL, GHR, TMEM132C, POLM, CPQ, SPARCL1, PSG3, MAPK12, ADAMTSL2, MMP13, CA1, SHH, ARHGAP45, BDH2, CD200R1, TIMP1, FTL, ADAM22, LAMC2, ALDOB, XG, PLCG2, LIFR, CPM, LEFTY2, GSS, CPN2, HEBP1, KYNU, CACNA2D3, PDCD5, ATXN3, FAM234B, RIGI, GALP, STAT3, ANGPT1, MMP19, PDCD6IP, NANS, C6, CALCB, TEK, RAB6B, SAA2, REG3A, PNLIPRP1, B3GALT6, PDGFRB, ISOC1, CHI3L1, SDF2, ISG15, CADM3, KLKB1, IL13RA1, SERPINA3, FHIT, GKN2, CMPK1, HBZ, PSME2, LRP8, POFUT3, MBL2, ELMO1, HSPG2, ENTPD6, AMY1A, MINPP1, TREM2, HSD17B14, TMEM9, PDIA5, DCXR, GLIPR2, CHIT1, ANG, EPHA2, PLTP, CNP, IL2RA, CSRP1, EFEMP1, CCDC134, GGPS1, STX7, GSTP1, SEMA3G, PNLIPRP2, NCR3, EVA1C, PRSS8, GRAP2, PPT1, PTEN, USP15, PCOLCE, SARS2, ECI2, RAB31, MANSC4, MIA, GRAMD1C, ADAMTS15, DPY30, PRDX6, MMP10, GAS1, MTHFS, SAA4, PIN4, MANEA, PSG5, UPP1, C9, TP53I3, HDGFL3, ZYX, PLOD2, HTRA1, RSPO4, CCM2, FCN3, UROD, TNFAIP8, COLEC11, THBS2, NAGK, C5, DPEP2, PLOD3, GMPR2, ARSA, AP1G2, PTPRS, ADAM23, PGM2, EGLN1, LILRB3, TFF3, FCMR, CCL25, TESC, HAGH, PLAUR, NCAM1, LRP4, ASAH2, SBDS, REG4, SIGLEC1, FCGR3A, RAB21, CCL8, GCA, HDHD2, GHRL, PTPN9, FKBP4, LMAN2L, TEC, SELPLG, COL9A1, CD55, ARHGEF25, ADM2, CYB5R2, ERBB3, ALKBH3, KLC1, GLTPD2, F10, CSF1R, DNAJB1, TAGLN, GFRA2, RARRES2, LYVE1, KL, CA6, VSIR, P4HB, FSTL1, VASN, ENG, CA10, RBP5, CRISPLD2, RAD1, DCTD, KCNAB2, CLEC1B, SELL, IVD, ACAT2, SECTM1, ROR2, AFM, NDST1, TLR2, STAMBPL1, FAM3D, LDHA, CCDC126, SORD, PCYOX1, CREG1, HP, B4GALT1, DCLK1, PRXL2A, TAPBPL, NECTIN4, WFDC1, CD300A, CAT, APOE, PIGR, PSAT1, B3GLCT, KPNA6, NUDT1, CHL1, LRIG3, PRDX1, NTF3, TBCE, SPINT2, CFL2, C1QTNF9, ASGR1, SEMA3C, TCL1A, NPTXR, THSD1, FOXO3, ROR1, FMOD, APOL1, HTN3, MAPKAPK2, ENGASE, PI3, SCO2, LCN1, UST, NMRK1, RARRES1, FGFR3, MPST, ETFA, ESM1, ANGPT2, NT5C3A, WARS1, CCS, FCER2, TMEM132D, FUT3, CHRDL1, PGLYRP1, MST1, SYT11, MAP1LC3A, HIBCH, TLR3, USP8, CDON, PATE4, PRSS3, NRP2, CCL16, CXCL5, ARSK, CD300C, CAPG, PDCD1LG2, IGF2R, SCUBE3, CLEC11A, SWAP70, ICAM5, ADH5, TNXB, EFNA3, ACADSB, F11, LIPN, IL22, C1QTNF5, EPHA4, GDF15, GCLM, HHIP, RIPK2, ERAP1, GP1BA, LILRA6, AMY2B, HOMER2, FCRLB, IGFALS, CNPY3, NPPB, MTHFD1, GOLM2, POR, CPZ, CXCL8, NTN4, MFAP4, ENO1, ADH7, WFIKKN2, METAP1, PEAR1, SPINK1, CFH, CNTNAP2, PDGFRL, GNLY, PRSS57, EGFLAM, FAM20A, PCSK9, RPIA, ABLIM3, CRTAM, GNMT, POFUT1, AZGP1, TNR, OTC, C1S, THBS3, VEGFA, IDI2, FGR, FCRL4, NAXE, CFD, NOTCH3, FTCD, SAT2, PPID, RTN4R, CCL7, CHST12, VEGFD, CROT, CNTN1, FBP1, PRG2, NUCB1, SH3BGRL3, ENO3, PKDCC, FJX1, CCL28, GSTT1, HGFAC, CYB5A, CD33, SERPINA10, CTSB, CD5L, UNC45A, RMDN1, DTD2, PROC, LILRA2, KDR, MASP1, SHANK3, SOD3, PRCP, ARL3, VEGFC, CAPN2, TAPBP, DNAJB14, GSTM3, KIR3DS1, CPB2, SCARA5, EDAR, NMRAL1, SCARF2, MMAB, DLK1, ALAD, APP, IGSF3, CA8, IGFBP7, C1orf56, TNFRSF1A, KRT20, LZIC, STUB1, ANXA2, IL5RA, CELA2A, ANXA5, LILRA5, NPL, WFDC2, AIF1, SERPINA1, MARK3, KYAT3, RNASE1, IL36R, ACADVL, DNER, SERPINE1, APCS, TPM4, IL1RAP, SMOC1, OAF, TSSC4, AGT, EPHA10, CRIPTO, GC, DECR2, COL6A3, CCL22, BDNF, THYN1, CD14, CHRD, SULT1A3, SEPSECS, ANXA1, GSTA1, TFF2, TCEA2, CFHR1, UROS, PXDN, STARD5, HSPA1L, GSTM4, APOH, SERPINA5, KNG1, SHMT1, CHGB, B3GNT8, PRSS22, PLXNB2, DLL1, PPCS, XRCC4, ARRB1, GNPTG, RIDA, SH3BP2, PKLR, SIGLEC14, IGFBP1, PTPRU, FAM171B, SMOC2, S100A6, DNAJB11, MAPK9, CYB5D2, SMAP1, FAS, DTD1, HAMP, HAVCR2, DLD, IL22RA2, MGAT4B, IBSP, RSPO1, RGMA, MVD, CRKL, IGFBP5, ANXA11, CCL15, TREM1, KIR2DL4, F13B, IL15RA, PENK, CD248, LGALS2, ADGRG1, CCL17, IFNAR1, PCDH10, ART4, BPI, CST6, DNAJB4, FCGR2A, BST1, CD68, CRHBP, MYOM2, PIP, PPP1R14A, CRYBB1, COL18A1, SPON1, EBI3, GPC5, CFP, PAM, PROK2, GRHPR, EFNA5, CCL14, COCH, FGFBP1, HAVCR1, DLG3, DAPK2, RNPEP, LCT, CPXM1, FGG, FER, IL10RB, COMP, CCNH, PTGDS, SRA1, SFRP1, ATRN, CTSD, TIRAP, GPX7, SIRPA, CCL11, DLL4, PLG, KLK13, SERPINH1, PGRMC1, SLAMF6, TNFRSF21, ACVRL1, MANBA, FKBP7, ADI1, ALDH3B1, NT5C3B, HRG, COLGALT1, PLEKHA7, SEMA6A, BTC, PTGR3, AKR7A2, SERPIND1, CKMT1A, OSMR, REN, NAAA, PTGR1, VIM, PILRA, GMFG, CBR3, UNC5C, CST7, BGN, NOG, LINGO1, ANKRD27, ITGA2, LRRC15, CA11, NIT2, FCGR3B, ARF4, DSG2, CYTL1, LGALSL, GGH, IGFBP3, ADAMTSL1, SERPINF2, DLK2, PSAPL1, LYZ, EGFL6, TAGLN2, GSTO1, LUM, TEPSIN, TIE1, PLD3, CD200, HPGDS, LRPAP1, HNRNPAB, KLB, GLRX2, CBL, CD40LG, MTHFSD, ROBO1, CPOX, HEXIM2, MANSC1, GREM1, CDCP1, IGLON5, AMY2A, SELE, RAD23B, MPG, IL27RA, SLAMF7, LGALS3BP, CD36, QPCT, MATN4, PSMD9, EFNA4, C1R, ENPP6, KLK11, ENPP7, MAPK3, NPNT, VWA1, CREB3L4, PCDH9, CYRIB, APOA5, CCL23, VIT, TREML2, APOBEC3G, DECR1, ESS2, TMEM190, ZG16, PCSK7, GFUS, CINP, RGMB, CXCL6, CLEC12A, SDF2L1, DYNLL2, HJV, LDHB, C1QC, C1orf198, IL17RD, MAPK8, S100A2, ADH1A, ITLN1, TIMP3, PLAU, TNFSF8, NTRK3, HEXIM1, SLIT2, THBS4, VWF, DNAJB12, PPIC, SEMA6B, CLIC5, SERPINA11, DEFA5, SLITRK5, KLK12, ASRGL1, COL3A1, ELANE, SLITRK3, SCG3, LAP3, ALDOC, PSG4, UNC5D, SH2D1A, TLE5, HTATIP2, GSR, TGM4, ENPP2, ECHS1, SMPDL3A, CD160, NDRG3, SLITRK4, GUK1, ALPG, PTGES2, ACE, IGFBP4, TRIM3, GAS6, NEO1, ACAA1, BMPER, BPNT1, KIR2DL3, CNTN5, ATF6B, DEFB104A, TTL, WIF1, LEAP2, AGRN, FAH, CRELD1, SERPINB5, RAB22A, FRZB, RHOC, PLAT, NUDT2, PNP, GNPDA1, CD72, ENTPD5, MMP7, BTN3A3, CA13, NCAN, BPNT2, CX3CL1, CDHR5, KIRREL2, CALB2, SEMA4C, RFK, NPPA, GLCE, SERPINE2, CEACAM8, ASL, MAN1C1, BCAN, CTRB1, F8, GSN, TFPI, IGSF8, PROS1, OGN, TIGIT, ALOX15B, MAPRE1, KIR2DL5A, SERPINA12, PTPN7, REG1A, MYORG, CD8A, VTA1, PGLYRP2, PLXND1, SYTL4, MSMB, FN1, F9, CNTFR, PCBD2, MX1, DEFB1, C4BPA, MATN2, PSME1, MSMP, ECI1, PGP, FAM3B, INHBC, TREML1, PCSK2, ARB2A, TNC, CLEC4C, QPCTL, ARG1, TWSG1, ITIH1, NT5E, ADPRS, SERPING1, PLA2R1, APOL3, LANCL1, PPA1, ST3GAL1, HS6ST1, AHSG, COL6A2, C1RL, IFI16, SYK, CLINT1, TAC1, MMP8, A1BG, TNFSF14, FGL1, IL1R1, PCOLCE2, RRM1, GP6, FOLR2, NMT2, MCTS1, MAGI2, PRSS1, PF4V1, GPD1, GZMK, DNAJB6, ANGPTL1, A4GNT, HDHD3, LGR4, SMAD1, CHRDL2, PRSS2, GZMM, SLITRK6, LARGE1, CBR1, UCMA, CPA4, CD58, GALNT16, PLXNA4, CNDP1, FUT5, AKR1A1, EGFR, DUT, MFAP2, S100A4, PLEKHA1, ESD, DTYMK, CEL, ASF1A, MRC1, ADAMTS13, CRAT, CD86, TXNDC5, DBI, PREP, BLVRB, SF3B4, PTN, MYZAP, ABO, ICAM1, TF, VAV1, MICB, INSR, SNPH, IL17RA, IDS, VOPP1, PMM2, PRSS27, GMPR, IGF1R, CASS4, UBLCP1, PDLIM1, RNASE4, ASPN, ERAP2, CRYGD, CPNE1, PPIE, BRSK2, ENDOU, NRP1, ISLR2, SFRP4, SNX8, SNX1, ART3, APOF, CP, PDXK, CTRB2, ITIH3, MAN2B2, PEBP1, INPP5B, GOLM1, EPHA1, GLRX3, BPIFA2, ITPA, IL12B, BCAM, S100A16, ATP1B2, LILRB2, IL1RN, ITIH4, CCL3L1, PLEK, RBP1, ANTXR2, ACP6, STIM1, NTM, LRRC32, PZP, CD177, GFER, CPB1, SIGLEC12, FAM151A, EDA2R, LRIG1, C8G, OLFM2, IRF3, PLA2G12B, SUMO3, SFTPB, PCNP, TNFRSF1B, PRKCSH, SAA1, EFNB2, CLMP, CCDC80, SCGB3A1, CD48, ANGPTL3, FCRL1, PLXNA1, MMP12, MAX, MFGE8, SPOCK2, PGLS, CHST15, SIGLEC7, IGFLR1, PCSK1, EMILIN3, TNFAIP6, NQO2, BLVRA, GZMA, AKR1B1, NFASC, RBP4, NPTX2, FLII, MRE11, DNAJB9, TMEM132A, GATM, PTK7, CA3, ANGPTL4, CXCL16, TINAGL1, APMAP, MXRA7, GM2A, EPB41, RSPO3, FAM20B, FUT8, LCP1, THG1L, TNFAIP3, CPLX1, LYPLAL1, HADH, QSOX2, DAPP1, TCN1, LGALS3, GPCPD1, PDGFD, LY75, RCN1, CDH17, CTSO, COL2A1, PTGFRN, SERPINF1, PDGFRA, MGAT2, CBLN1, CST1, CHST9, MAN1A2, UGDH, RAB1A, BMP7, RPS6KA1, CTSH, PYGL, KIR2DS2, BCHE, SIGLEC6, ARL4D, SMPD1, CRYZ, EPHB2, CNTN4, APOM, IRAK4, PTHLH, SERPINA7, VWC2, PMVK, SIRPG, LAYN, PTPRJ, UGT1A1, ITPKA, NID1, F5, NRCAM, BTNL9, NADK, OBP2B, CR2, ACP1, RBP7, GPNMB, MTHFD2, RECQL, AP2A2, POGLUT3, C2, EPHA5, OPHN1, SPINT3, PARK7, HLA-DQA2, H6PD, CCL3, ARFIP1, AIF1L, CTSE, INSL5, APOB, CD59, UAP1, BID, ST6GALNAC6, FETUB, EGF, AGER, REXO2, COLEC12, ENPEP, VTI1B, MET, B3GNT2, FKBP1B, DDX19A, ANXA4, HYAL1, CD4, UBASH3B, DHX58, DNAJC10, SDSL, CFHR4, MAPK13, TNFRSF11B, SLPI, DPT, GFRA1, CTSV, PCSK1N, RNASET2, CCN4, F7, CILP2, FLT4, GFRAL, MDGA2, FCN2, PPIH, IL6ST, NCR1, SERPINA4, CD46, CDNF, PKP2, ADIPOQ, EVL, NDE1, NEK7, AOC2, TPSB2, CSF2RB, RTP4, TBCB, CFHR3, HMOX1, IGDCC4, NT5C, GLO1, MATN3, ESAM, SIAE, LILRA3, TIMP4, CST3, SPINK2, ARHGAP25, CDH5, OXT, VARS1, SCUBE1, MANF, FBLN1, DARS1, GAA, RGS18, HPCAL1, TPP1, PRTN3, VNN2, COL1A1, TPST1, DNAJC17, TNFSF13B, AKR1C3, CFI

Column: 40360_2025_1024_MOESM1_ESM.xlsx-S3-Unnamed_3
Genes (68): IGLL1, APCS, SMOC2, CDH17, IL16, TSSC4, HBZ, C1S, RAD23B, IDI2, SIGLEC1, DARS1, CLEC3B, PSME2, PSG9, RPIA, IGF1R, F2, KLKB1, CHGB, DTD2, VTA1, TIGIT, PTN, IL36R, FBP1, PPIH, DUT, HAVCR1, SPOCK2, ITIH5, SH3BGRL2, MICB, ADAM22, SF3B4, GHRL, TEK, KLK7, IGF2R, APOH, PKP2, TPI1, PSAPL1, SEMA3E, FCRL3, EFNA5, BMPER, NAGLU, ALKBH3, METTL24, BOC, LCT, RNASE6, SPINT1, RSPO3, VIT, GCKR, HTATIP2, USP15, MARK3, CDH5, TFPI2, PSME1, MMP12, MAPRE1, C1R, CCN5, DLD

Column: 40360_2025_1024_MOESM1_ESM.xlsx-S4-Unnamed_3
Genes (39): ADAM22, CDH5, HAVCR1, IGLL1, BMPER, APCS, IL16, SF3B4, USP15, C1S, SIGLEC1, PSAPL1, CCN5, HBZ, KLK7, F2, IGF1R, SMOC2, VIT, MICB, HTATIP2, IL36R, SEMA3E, SPINT1, PTN, APOH, FCRL3, CDH17, RNASE6, FBP1, C1R, MMP12, PSG9, IGF2R, ITIH5, BOC, METTL24, NAGLU, ALKBH3
